Paper: PMC7532482
Source: Rummagene, which extracts columns of genes from supplementary tables. Genes are given as human symbols even where the study used another organism, and not in the table's order.

Column: ijmsv17p2511.nxml--Gene
Caption: Table **4**  Known therapeutic target genes for COVID-19ITGALSTAT6BAK1PIK3CGFOSHELLSCPAPOA1RPS27ACREBBPTFRCLMAN1PLA2G4ACEACAM5PRKCAEIF2S1CLEC12ASUMO1CCR3UBBMAPKAPK2CD3DCHKBPPIARUNX1BCL2L1GZMAIRF1CD81CST3PTGS1F10CBLCXCL11MAVSKPNB1SLC17A5ITGA5ARF1IFNL1GRB2CD3EATF2CEACAM3HAVCR2JAK1NPM1TBK1F11VHLIL16KPNA2RELBFCER2PIK3CBPRSS2RAPGEF3BECN1HAVCR1ISG15PMLPRKCECEACAM1PIK3CDERN1IFITM1IRAK3NPTX1HFETLR10SLC40A1LCKEIF2AK3POU5F1VAPACARD9TRIM25HNRNPA1CCND3MYOM2PRKRASOCS3LCN1EIF4EICAM2BST2IFITM2KPNA4DROSHAUSP7CD46AHSGBAG3TMPRSS11AAPODPRKCBRHOBITGA6STAT2CALM1OAS1BCL2L2IFI27PSMC6TFR2SPI1IGKCPHB2CD151ITGA1FAHNUDT2AQP1TMPRSS13CD3GPCSK5CBLBTMEM233ANXA11CLEC4DNMRAL1HPGDSSLC39A14OR8U9C8G
Genes (126): BMP6, IL17A, IL13, CDK4, CD209, G6PD, ICAM3, ANPEP, IFNG, MX1, CXCL8, TOLLIP, ALB, CD14, HSPB1, RIGI, HMOX1, DUSP1, IL4, CXCL10, CCR5, CTSB, RNASE3, IL5, PIK3CA, IL6, CASP8, CCL2, LCN2, EGFR, SERPINE1, TGFB1, CAT, TF, ANXA2, NOS2, HSPA5, IL1A, PTGS2, PPARG, IFNB1, CTSL, BAX, BAD, SOD1, CCL4, STAT1, CCL7, IFNA1, FCGR2A, TMPRSS2, STING1, SMAD7, CASP3, RELA, CCL3, GPT, TP53, GAPDH, ACE, IL1B, MAPK14, CD4, ADA, BCL2, ITGB1, ADAM17, MASP2, SH2D3A, MAPK1, TRAF3, F8, TNF, EZR, CD40LG, IL18, CD34, EIF2AK2, CCL11, ICAM1, CXCL9, IL10, SMAD3, NOS3, VCP, PARP1, CXCR3, PIK3R1, DPP4, MBL2, CRP, HLA-A, IRF3, IL2, EGR1, CTRL, SFTPD, TXN, CANX, HLA-C, IFIH1, IFITM3, EEF1A1, NLRP12, MCL1, FURIN, RB1, MAPK3, CASP6, ANXA5, CCR1, FGF2, ACE2, CD79A, NFKB1, HLA-B, CSF2, MAPK8, CREB1, HLA-DRB1, APOE, TMPRSS11D, CCL5, PIK3C2A, TTR, CXCL2

Column: ijmsv17p2511.nxml--Gene_1
Genes (124): MAVS, TMEM233, CBL, TMPRSS11A, PLA2G4A, MAPKAPK2, ITGA6, ITGAL, PIK3CG, APOA1, TRIM25, UBB, KPNB1, CCND3, GRB2, LCN1, CLEC12A, PHB2, FCER2, ANXA11, RELB, ARF1, CEACAM1, PSMC6, PPIA, CHKB, CP, IFITM1, IRAK3, RHOB, EIF2AK3, ICAM2, STAT6, TFR2, IFITM2, IRF1, VAPA, BCL2L1, RAPGEF3, SLC40A1, IFNL1, POU5F1, FAH, TLR10, ATF2, HELLS, HPGDS, CD46, CD3D, PTGS1, CARD9, ISG15, GZMA, CD81, LCK, CEACAM5, F11, CD151, CREBBP, NPTX1, F10, TFRC, BAK1, NPM1, VHL, PRKCA, ITGA1, CALM1, APOD, EIF2S1, NMRAL1, PRKCE, PRSS2, BST2, CD3E, BECN1, CXCL11, SLC39A14, JAK1, MYOM2, SOCS3, CBLB, CLEC4D, STAT2, LMAN1, USP7, CD3G, PML, EIF4E, BAG3, OR8U9, C8G, SPI1, NUDT2, HAVCR2, IL16, KPNA4, IFI27, DROSHA, PCSK5, PRKRA, RPS27A, ITGA5, ERN1, CEACAM3, RUNX1, HNRNPA1, TMPRSS13, PRKCB, PIK3CD, AHSG, PIK3CB, BCL2L2, CCR3, HAVCR1, CST3, SUMO1, KPNA2, AQP1, OAS1, HFE, SLC17A5, TBK1, FOS
